Paper: PMC9757059
Source: Rummagene, which extracts columns of genes from supplementary tables. Genes are given as human symbols even where the study used another organism, and not in the table's order.

Column: fendo-13-1029137.nxml--Gene
Caption: Causes of CPP include anatomic, metabolic, environmental, nutritional, geographic, and genetic factors ( **Table 1**)  Genes associated with central precocious pubertyKISS1GPR54MKRN3MAGEL IINOTCH 1NOTCH 2DLK1NROB1PROKR2PCNTLIN28A/B
Genes (7): DLK1, MKRN3, NR0B1, KISS1, PCNT, PROKR2, KISS1R
